Paper: PMC13523205
Source: Rummagene, which extracts columns of genes from supplementary tables. Genes are given as human symbols even where the study used another organism, and not in the table's order.

Column: v1.xml-Table_1-Gene_symbol
Genes (55): PPP2CA, NUCLEOLIN, SDHA, PSMD6, SLC25A6, PCNA, CALM2, PSMB4, HNRNPL, ALDOC, PPA1, CCT4, ATIC, PTGES3, RPS17, PPIA, LGALS3, CDC37, DNAJA1, ABCE1, PTGR1, SIN3A, SPTBN1, ALDH1L1, P4HB, ANP32E, SNRPD3, FBL, CAPZA1, DUT, FKBP3, ATP5F1B, SEPTIN7, TRAP1, MCM5, LDHB, CAPG, HYOU1, AKR1A1, ACTN1, TKT, SNRPD1, HSPD1, RPS3, ACO2, CTH, ATP5PO, FLNA, RPS15A, MYG1, RAB1A, CBX5, PRPF3, SUCLA2, CORO1C
